Paper: PMC12758421
Source: Rummagene, which extracts columns of genes from supplementary tables. Genes are given as human symbols even where the study used another organism, and not in the table's order.

Column: iovs-66-15-73_s001.xlsx-Supplementary_Table_1-Unnamed_3
Genes (584): A1BG, A2M, ABI3BP, ACTB, ACTG1, ADAMTS1, AFM, AFP, AGA, AGL, AGRN, AGT, AHSG, AHSP, ALAD, ALB, ALDH1A1, ALDH3A1, ALDOA, ALDOC, AMBP, ANG, ANGPTL7, ANK1, ANXA1, ANXA5, APCS, APLP1, APLP2, APOA1, APOA2, APOA4, APOB, APOC1, APOC3, APOD, APOE, APOH, APOL1, APOM, APP, ARG1, ARSA, ARSB, ASAH1, ASPRV1, ATP6AP1, ATP6AP2, ATRN, AZGP1, B2M, B3GALNT1, B4GALT1, B4GAT1, BASP1, BCAN, BFSP2, BGN, BLMH, BLVRB, BPGM, BTD, C16orf46, C16orf89, C1QA, C1QB, C1QC, C1QTNF5, C1R, C1RL, C1S, C2, C3, C4A, C4B, C4BPA, C5, C6, C7, C8A, C8B, C8G, C9, CA1, CA2, CA3, CADM1, CADM2, CALML3, CALML5, CALR, CALY, CASP14, CAT, CBR1, CCL18, CD14, CD44, CD59, CDH2, CDH4, CDH5, CDH6, CDHR1, CDON, CDSN, CFAP44, CFB, CFD, CFH, CFHR1, CFHR2, CFI, CFL1, CHGA, CHGB, CHI3L1, CHIT1, CHL1, CHRDL1, CKB, CLEC3B, CLN5, CLSTN1, CLSTN2, CLSTN3, CLU, CLUL1, CNDP1, CNTN1, CNTN4, COL18A1, COL1A1, COL1A2, COL2A1, COL6A1, COL6A3, COL9A1, COL9A2, COL9A3, COLEC12, CP, CPAMD8, CPB2, CPE, CPN2, CPQ, CPVL, CREG1, CRP, CRTAC1, CRYAA, CRYAB, CRYBA1, CRYBA4, CRYBB1, CRYBB2, CRYBB3, CRYGC, CRYGD, CRYGS, CSF1R, CST3, CST4, CST6, CSTA, CTBS, CTSA, CTSB, CTSD, CTSF, CTSH, CTSL, CTSZ, CUTA, CYTL1, DAG1, DCD, DCN, DEFB1, DKK3, DNASE2, DPP7, DSC1, DSC2, DSC3, DSG1, DSP, EBF1, ECM1, EEF2, EFEMP1, EFEMP2, EIF2S1, EMILIN1, ENO1, ENO2, ENPP2, EPB42, EPDR1, ESD, F10, F12, F13B, F2, F5, F9, FABP5, FAM3C, FBLN1, FBN1, FCGBP, FETUB, FGA, FGB, FGFBP2, FGG, FLT1, FMOD, FN1, FRZB, FSTL1, FSTL4, FSTL5, FTH1, FTL, FUCA1, FUCA2, GAA, GALNS, GALNT2, GAPDH, GAS6, GC, GCLC, GGCT, GGH, GHR, GLRX, GM2A, GNS, GOLIM4, GOLM1, GPI, GPLD1, GPR37, GPX1, GPX3, GRIA4, GRN, GSDMA, GSN, GSTM3, GSTO1, GSTP1, H4C1, HABP2, HAL, HBA1, HBB, HBD, HBG1, HBG2, HEXA, HEXB, HGFAC, HMCN1, HMCN2, HP, HPR, HPRT1, HPX, HRG, HSPA13, HSPA5, HSPA8, HSPB1, HSPG2, HTRA1, IDH1, IDS, IGF2, IGFALS, IGFBP2, IGFBP4, IGFBP5, IGFBP6, IGFBP7, IGLL1, IL6ST, IMPG1, IMPG2, IRAG2, ISLR, ITGBL1, ITIH1, ITIH2, ITIH3, ITIH4, ITIH5, ITM2B, ITM2C, IVL, JUP, KDR, KERA, KIAA1958, KLK11, KLKB1, KNG1, KPRP, LACRT, LAMA5, LAMP1, LBP, LCN1, LCN2, LCP1, LDHA, LDHB, LECT2, LGALS1, LGALS3BP, LGALS7, LGMN, LMAN2, LRG1, LRP1, LRP2, LRTM1, LSAMP, LTBP2, LTBP3, LTF, LUM, LYNX1, LYPD3, LYZ, MAN1A1, MB, MDH1, MEGF10, MEGF8, MFAP2, MFAP4, MGP, MIF, MINPP1, MMP2, MST1, MTPN, MXRA7, MYH1, MYH4, MYH8, MYL1, MYL11, MYOC, NAGA, NBL1, NCAM1, NCCRP1, NECTIN1, NEGR1, NELL2, NEO1, NEU1, NFASC, NGFR, NID2, NPC2, NPVF, NQO1, NRCAM, NRXN3, NTM, NTNG1, NUCB1, OAF, OGN, OMD, OPRPN, OPTC, ORM1, ORM2, PAM, PAPLN, PAPPA2, PARK7, PCOLCE, PCP4, PCSK1N, PCSK2, PEBP1, PEBP4, PEPD, PFN1, PGD, PGK1, PGLS, PGLYRP2, PI16, PIGR, PIK3IP1, PIP, PKM, PKP1, PLBD2, PLD3, PLG, PLOD1, PLTP, PLXDC1, PLXDC2, PLXNB2, PNP, POF1B, PON1, PPIA, PPT1, PRCP, PRDX1, PRDX2, PRDX5, PRDX6, PRELP, PRG4, PRNP, PROC, PROS1, PRR4, PRSS3, PSAP, PSAT1, PSMA2, PSME1, PSME2, PTGDS, PTN, PTPRG, PTPRS, PTPRZ1, PUS10, QPCT, QSOX1, RARRES2, RBP3, RBP4, REG3A, RELN, RNASE1, RNASE4, RNASET2, RNH1, RPS5, RS1, RTBDN, S100A11, S100A4, S100A6, S100A8, S100A9, S100B, S100P, SAA1, SAA2, SBSN, SCG2, SCG3, SCG5, SCGB1A1, SCGB2A1, SCUBE1, SDF4, SELENBP1, SELENOP, SELL, SEMA3A, SEMA3B, SEMA3F, SEMA4B, SEMA7A, SEMG1, SEMG2, SERPINA1, SERPINA10, SERPINA3, SERPINA4, SERPINA5, SERPINA6, SERPINA7, SERPINB1, SERPINB12, SERPINB3, SERPINB5, SERPINB6, SERPINC1, SERPIND1, SERPINE3, SERPINF1, SERPINF2, SERPING1, SERPINI1, SEZ6, SEZ6L, SFN, SFRP1, SFRP2, SH3BGRL, SHBG, SHISA5, SIAE, SLC2A1, SLC3A2, SLC4A1, SLPI, SNCA, SOD1, SOD3, SORCS1, SPARC, SPARCL1, SPINK1, SPOCK1, SPOCK2, SPON1, SPTA1, SPTB, STATH, STC2, SULF2, TAC3, TAGLN2, TALDO1, TCN2, TDRD7, TECTB, TF, TGFB2, TGFBI, TGM2, TGM3, TGOLN2, THBS4, TIMP1, TIMP2, TKT, TMCO4, TMEM132A, TMEM198, TMSB4X, TNR, TPI1, TPM1, TPP1, TRIM17, TTN, TTR, TWSG1, TXN, TYRP1, UBA1, UROD, USP5, VASN, VCAN, VCP, VGF, VIM, VNN1, VPS13A, VSTM2A, VTN, VWA1, WFDC2, WFIKKN2, WIF1, XYLT1, YWHAE, YWHAG, YWHAQ, YWHAZ, ZG16B, ZNF227

Column: iovs-66-15-73_s001.xlsx-All_Protein_Data-Gene_names
Genes (610): A1BG, A2M, ABI3BP, ACTB, ACTG1, ADAMTS1, AFM, AFP, AGA, AGL, AGRN, AGT, AHSG, AHSP, ALAD, ALB, ALDH1A1, ALDH3A1, ALDOA, ALDOC, AMBP, ANG, ANGPTL7, ANK1, ANXA1, ANXA5, APCS, APLP1, APLP2, APOA1, APOA2, APOA4, APOB, APOC1, APOC3, APOD, APOE, APOH, APOL1, APOM, APP, ARG1, ARSA, ARSB, ASAH1, ASPRV1, ATP6AP1, ATP6AP2, ATRN, AZGP1, B2M, B3GALNT1, B4GALT1, B4GAT1, BASP1, BCAN, BFSP2, BGN, BLMH, BLVRB, BPGM, BTD, C16orf46, C16orf89, C1QA, C1QB, C1QC, C1QTNF5, C1R, C1RL, C1S, C2, C3, C4A, C4B, C4BPA, C5, C6, C7, C8A, C8B, C8G, C9, CA1, CA2, CA3, CADM1, CADM2, CALML3, CALML5, CALR, CALY, CASP14, CAT, CBR1, CCL18, CD14, CD44, CD59, CDH2, CDH4, CDH5, CDH6, CDHR1, CDON, CDSN, CFAP44, CFB, CFD, CFH, CFHR1, CFHR2, CFI, CFL1, CHGA, CHGB, CHI3L1, CHIT1, CHL1, CHRDL1, CKB, CLEC3B, CLN5, CLSTN1, CLSTN2, CLSTN3, CLU, CLUL1, CNDP1, CNTN1, CNTN4, COL18A1, COL1A1, COL1A2, COL2A1, COL6A1, COL6A3, COL9A1, COL9A2, COL9A3, COLEC12, CP, CPAMD8, CPB2, CPE, CPN2, CPQ, CPVL, CREG1, CRP, CRTAC1, CRYAA, CRYAB, CRYBA1, CRYBA4, CRYBB1, CRYBB2, CRYBB3, CRYGC, CRYGD, CRYGS, CSF1R, CST3, CST4, CST6, CSTA, CTBS, CTSA, CTSB, CTSD, CTSF, CTSH, CTSL, CTSZ, CUTA, CYTL1, DAG1, DCD, DCN, DEFB1, DKK3, DNASE2, DPP7, DSC1, DSC2, DSC3, DSG1, DSP, EBF1, ECM1, EEF2, EFEMP1, EFEMP2, EIF2S1, EMILIN1, ENO1, ENO2, ENPP2, EPB42, EPDR1, ESD, F10, F12, F13B, F2, F5, F9, FABP5, FAM3C, FBLN1, FBN1, FCGBP, FETUB, FGA, FGB, FGFBP2, FGG, FLG2, FLT1, FMOD, FN1, FRZB, FSTL1, FSTL4, FSTL5, FTH1, FTL, FUCA1, FUCA2, GAA, GALNS, GALNT2, GAPDH, GAS6, GC, GCLC, GGCT, GGH, GHR, GLRX, GM2A, GNS, GOLIM4, GOLM1, GPI, GPLD1, GPR37, GPX1, GPX3, GRIA4, GRN, GSDMA, GSN, GSTM3, GSTO1, GSTP1, H4C1, HABP2, HAL, HBA1, HBA2, HBB, HBD, HBG1, HBG2, HEXA, HEXB, HGFAC, HMCN1, HMCN2, HP, HPR, HPRT1, HPX, HRG, HRNR, HSPA13, HSPA5, HSPA8, HSPB1, HSPG2, HTRA1, IDH1, IDS, IFITM3, IGF2, IGFALS, IGFBP2, IGFBP4, IGFBP5, IGFBP6, IGFBP7, IGLL1, IL6ST, IMPG1, IMPG2, IRAG2, ISLR, ITGBL1, ITIH1, ITIH2, ITIH3, ITIH4, ITIH5, ITM2B, ITM2C, IVL, JUP, KDR, KERA, KIAA1958, KLK11, KLKB1, KNG1, KPRP, KRT1, KRT10, KRT12, KRT14, KRT16, KRT17, KRT19, KRT2, KRT27, KRT4, KRT5, KRT6A, KRT6B, KRT72, KRT76, KRT77, KRT78, KRT80, KRT9, LACRT, LAMA5, LAMP1, LBP, LCN1, LCN2, LCP1, LDHA, LDHB, LECT2, LGALS1, LGALS3BP, LGALS7, LGMN, LMAN2, LRG1, LRP1, LRP2, LRTM1, LSAMP, LTBP2, LTBP3, LTF, LUM, LYNX1, LYPD3, LYZ, MAN1A1, MB, MDH1, MEGF10, MEGF8, MFAP2, MFAP4, MGP, MIF, MINPP1, MMP2, MST1, MTPN, MXRA7, MYH1, MYH4, MYH8, MYL1, MYL11, MYOC, NAGA, NBL1, NCAM1, NCCRP1, NECTIN1, NEGR1, NELL2, NEO1, NEU1, NFASC, NGFR, NID2, NPC2, NPVF, NQO1, NRCAM, NRXN3, NTM, NTNG1, NUCB1, OAF, OGN, OMD, OPRPN, OPTC, ORM1, ORM2, PAM, PAPLN, PAPPA2, PARK7, PCOLCE, PCP4, PCSK1N, PCSK2, PEBP1, PEBP4, PEPD, PFN1, PGD, PGK1, PGLS, PGLYRP2, PI16, PIGR, PIK3IP1, PIP, PKM, PKP1, PLBD2, PLD3, PLG, PLOD1, PLTP, PLXDC1, PLXDC2, PLXNB2, PNP, POF1B, PON1, PPIA, PPT1, PRCP, PRDX1, PRDX2, PRDX5, PRDX6, PRELP, PRG4, PRNP, PROC, PROS1, PRR4, PRSS3, PSAP, PSAT1, PSMA2, PSME1, PSME2, PTGDS, PTN, PTPRG, PTPRS, PTPRZ1, PUS10, QPCT, QSOX1, RARRES2, RBP3, RBP4, RC3H2, REG3A, RELN, RNASE1, RNASE4, RNASET2, RNH1, RPS5, RS1, RTBDN, S100A11, S100A4, S100A6, S100A8, S100A9, S100B, S100P, SAA1, SAA2, SBSN, SCG2, SCG3, SCG5, SCGB1A1, SCGB2A1, SCUBE1, SDF4, SELENBP1, SELENOP, SELL, SEMA3A, SEMA3B, SEMA3F, SEMA4B, SEMA7A, SEMG1, SEMG2, SERPINA1, SERPINA10, SERPINA3, SERPINA4, SERPINA5, SERPINA6, SERPINA7, SERPINB1, SERPINB12, SERPINB3, SERPINB5, SERPINB6, SERPINC1, SERPIND1, SERPINE3, SERPINF1, SERPINF2, SERPING1, SERPINI1, SEZ6, SEZ6L, SFN, SFRP1, SFRP2, SH3BGRL, SHBG, SHISA5, SIAE, SLC2A1, SLC3A2, SLC4A1, SLPI, SNCA, SOD1, SOD3, SORCS1, SPARC, SPARCL1, SPINK1, SPOCK1, SPOCK2, SPON1, SPTA1, SPTB, STATH, STC2, SULF2, TAC3, TAGLN2, TALDO1, TCN2, TDRD7, TECTB, TF, TGFB2, TGFBI, TGM2, TGM3, TGOLN2, THBS4, TIMP1, TIMP2, TKT, TMCO4, TMEM132A, TMEM198, TMSB4X, TNR, TPI1, TPM1, TPP1, TRIM17, TTN, TTR, TWSG1, TXN, TYRP1, UBA1, UROD, USP5, VASN, VCAN, VCP, VGF, VIM, VNN1, VPS13A, VSTM2A, VTN, VWA1, WDR81, WFDC2, WFDC3, WFIKKN2, WIF1, XYLT1, YWHAE, YWHAG, YWHAQ, YWHAZ, ZG16B, ZNF227

Column: iovs-66-15-73_s002.xlsx-Supplementary_table_2-Unnamed_7; iovs-66-15-73_s003.xlsx-Supplementary_table_3-Unnamed_7
Genes (209): A1BG, A2M, ABI3BP, ACTG1, AFM, AGRN, AGT, AHSG, ALDH3A1, AMBP, ANG, APLP1, APLP2, APOA1, APOA2, APOA4, APOD, APOE, APOH, APP, ATP6AP1, ATRN, AZGP1, B2M, B4GAT1, BTD, C16orf46, C1QC, C1R, C1S, C3, C4A, C4B, C5, C6, C7, C8A, C8B, C8G, C9, CD14, CD59, CDH2, CFB, CFD, CFH, CFHR1, CFI, CHI3L1, CHRDL1, CLEC3B, CLSTN1, CLU, CNTN1, COL18A1, COL6A1, COL9A2, CP, CPAMD8, CPB2, CPE, CPQ, CRTAC1, CRYBB2, CRYGS, CST3, CTSB, CTSD, CTSZ, CUTA, DAG1, DCN, DKK3, DPP7, DSP, ECM1, EFEMP1, ENO1, ENPP2, F12, F2, F5, FAM3C, FBLN1, FBN1, FCGBP, FGA, FGB, FGG, FN1, FRZB, FSTL1, FSTL5, GAPDH, GAS6, GC, GNS, GPX3, GSN, GSTP1, HBA1, HBB, HEXB, HP, HPX, HRG, HSPG2, IDS, IGFALS, IGFBP2, IGFBP4, IGFBP6, IGFBP7, IMPG2, ISLR, ITIH1, ITIH2, ITIH4, ITIH5, ITM2B, JUP, KERA, KLKB1, KNG1, LCN1, LCN2, LDHA, LGALS3BP, LRG1, LRP2, LTBP2, LUM, LYZ, MFAP4, MMP2, MYOC, NCAM1, NPC2, NRCAM, NRXN3, OAF, OPTC, ORM1, ORM2, PAPLN, PAPPA2, PCOLCE, PCSK1N, PEBP1, PEBP4, PGK1, PGLYRP2, PKM, PLG, PLXDC2, PON1, PPIA, PRDX2, PRELP, PROS1, PSAP, PTGDS, QPCT, QSOX1, RARRES2, RBP3, RBP4, RELN, RNASE1, RNASE4, RNASET2, RS1, RTBDN, SCG2, SCG3, SCG5, SELENOP, SEMA7A, SERPINA1, SERPINA3, SERPINA4, SERPINA5, SERPINA6, SERPINA7, SERPINC1, SERPIND1, SERPINF1, SERPINF2, SERPING1, SERPINI1, SOD1, SOD3, SPARC, SPARCL1, SPOCK1, SPON1, TF, TGFBI, TIMP1, TIMP2, TKT, TMEM198, TMSB4X, TPI1, TPP1, TTR, VASN, VTN, WIF1
